Paper: PMC6789122 (part 2 of 4)
Source: Rummagene, which extracts columns of genes from supplementary tables. Genes are given as human symbols even where the study used another organism, and not in the table's order.

Column: 41598_2019_50988_MOESM9_ESM.xls-Supplementary_Table_8-Unnamed_1
Caption: Supplementary Table 8
Genes (1914): DSC1, NUSAP1, ZNF432, USP34, EIF2B5, LAMA4, PAX2, ATPSCKMT, USP11, IFIT2, PTPRE, MAP9, TRH, NDUFC1, SLC22A14, LHFPL2, TMEM41B, UGGT1, IFTAP, CDH5, AGRN, P4HA1, EIF2B2, SRSF8, POLI, ITPKB, SH3D19, PARP8, MKRN2, WDR88, TMED9, HAUS8, RIDA, HSD17B1, PGK1, CYP39A1, SPDL1, KIF18B, DBNDD2, ITM2C, ZP1, KCNK15, BRAP, TFG, ANAPC4, SKIC2, RAB3GAP1, PCCA, GPRC5B, HES3, SNX24, EMSY, CASP1, OTOG, KIF22, NCAM2, YTHDF2, C5orf22, ATF2, PARP16, TLX1, CYP4X1, MRPS34, PAWR, AGFG1, SKAP1, NCOR1, DACH1, ENKD1, SIRT5, QRICH1, EXOSC2, ZNF552, NAMPT, POFUT1, LARP4, SLC23A3, OSGIN2, IRS2, ACOX2, PEAR1, SNRPD1, RPS2, NVL, MFSD6, DR1, ACOT11, PSME2, FJX1, ABHD4, NPBWR2, BHLHE23, MTRF1, AIF1L, SLC50A1, SETD2, YTHDC2, NUDT1, RAD9A, CLDN11, CMIP, SOCS2, NIPAL3, PXMP4, REL, TPMT, DENND3, CLINT1, BCL11A, STOX1, NRP1, INTS13, SLC26A1, NUDT17, CRIP2, PHF6, RNPEP, GNAZ, ERI2, RNF186, CPSF3, ZC3H3, PCSK7, COQ5, CHST4, RNF128, STK38L, TEFM, CCDC51, KAZN, CMTM4, SUZ12, FAH, CAV1, GABBR1, PGBD5, ARHGDIB, SIRT7, PAMR1, MAP4K2, MCRIP2, CMC2, SLC39A14, WDR81, ZNF747, FOSB, CCL27, RGS4, RPL27, SEPHS1, CD200, BTNL2, UBE3B, ZNF57, PGM5, PCTP, C1orf198, NRBP2, LBHD1, NT5DC4, PAFAH1B3, RBP7, TMEM141, TWF1, LIAS, GGPS1, NOL6, SOX8, CCDC28A, MRFAP1, TARDBP, APBB3, ATP4A, DNAL4, AP4S1, SRCAP, TP53, ITGB3BP, DOCK11, EIF2S3, MICAL3, NOTCH1, FANK1, OR6N1, RSAD1, PDCD1, ABHD15, PPRC1, IGF1, CDC40, RTL6, H1-3, SNAP47, RIPOR2, TYSND1, CHUK, PAXBP1, TAP1, HERPUD2, MRPL57, NUP50, SPECC1, UNKL, OSTF1, GINM1, RAI2, PAAF1, ZHX2, SGMS1, GPR6, SSR3, KDELR1, ID1, MAP2K3, AGO1, FBXO31, AMPD3, MPC2, LPGAT1, FGD2, AKR7A3, RUVBL1, CAMK2G, CASP4, TANC1, FAM76B, CD8B, ELOVL6, KLC4, SPG7, ANKRD28, VANGL1, TSACC, C2CD3, SNAPC1, RUFY1, WDFY3, LIPA, MIPEP, BRF1, HBB, ALDH1A2, COPS7B, PLXNA1, EIF3J, CDC42EP3, BAD, TRIM26, SFXN4, HOXB7, KIDINS220, DENND2D, KYNU, C17orf75, PPA2, TIPIN, DDX28, CFAP97, SCHIP1, ADGRA3, TUBA1C, MKNK2, ESYT1, CCDC33, FRMD1, TM2D2, ATG16L2, SOBP, MSX2, ZFP36L1, TMEM70, ZNF500, XCR1, EPDR1, CNST, NSUN2, NTN4, ZNF74, PUDP, ELP6, VWA5A, AMZ2, EIF3F, TWF2, LYPD2, SSR2, PARP15, KLF4, STAM2, HSPB1, ODF4, HIKESHI, C1orf50, KRAS, MTMR11, SWAP70, C9orf72, PCSK4, VPS28, NABP2, DPP8, PYCARD, ASPH, TOR1AIP1, FGD4, TRIM31, PGGT1B, CYP2W1, CEP63, PLSCR2, RALY, COPG2, NBPF11, LGALS9, DHRS12, MED1, TOMM40L, SLC25A19, COLGALT1, DOCK6, GCFC2, CREBRF, ORM1, TIPE1, GDAP2, DENND11, FN3KRP, PRKAA1, ZNF845, ZNF830, PER1, WDR75, FXR1, PON1, FICD, SMARCD1, MRPS30, RASD2, PFKL, BPGM, ING1, CNRIP1, DNAJC4, WAPL, KCMF1, CBX1, MPLKIP, HERC6, PTS, ANKRD46, ZBTB10, MIS18A, ZNF181, CBR4, NCF2, ZNF195, PLXNC1, RPL38, PRSS33, MOB3A, MYH10, SP140L, ATP5PO, KIZ, MICU3, GABRQ, DPY19L1, COX6A1, SENP3, MYL12A, ERGIC1, MDH1, DTYMK, COX15, CSNK2A1, TBC1D17, GCOM1, EXOC8, SLC25A32, TFDP3, NDUFB2, TGFBR1, TRAPPC6B, CALCOCO2, FAM120A, GPR173, ARHGEF11, SOAT1, CDR2L, CIAO1, CCNL2, TMEM198, RBMS1, IDNK, PCGF1, CMPK2, CLP1, GLS2, UCK1, BFAR, NUDT15, KCNMA1, ZFTRAF1, CTSZ, AREL1, FAF1, CDPF1, GAMT, SSTR5, WFIKKN2, SMIM13, SLC25A4, PPP1R11, CTPS1, PMF1, DDX47, SACS, AFTPH, SPON2, EIF4ENIF1, ABHD6, MASP1, CDK5RAP1, UROD, TCF21, PIP5K1A, PSPH, SP6, CYSRT1, ZFAND3, F3, MIB1, AKR1C1, RPL15, FNBP1, HAUS6, SCRN3, FARP2, FASTK, CSNK2A3, FBXO3, PRPSAP1, HPS4, RPRD1A, CUX1, MXD4, RSKR, RABL3, H2AC16, CIT, PARP3, TOR1AIP2, TCOF1, DOCK3, ESPL1, SLC25A46, SOCS1, SEC24D, TFDP2, VCX2, PDCD10, SAP30, ZNF268, ZRSR2, TRMT5, NUP43, CD2AP, PHYHD1, ACTR2, TUBA1A, KLHDC1, NDRG3, COG3, LHPP, PUM3, ZNF850, SLAMF7, MRM1, VPS45, PRELID1, HGFAC, C12orf43, TTC9C, RHOU, DYRK2, ABL1, ARL6IP5, CEP85L, PRKN, CHD3, TP53BP1, CREG2, TAB2, TTC6, GTF2A2, CD2BP2, MAZ, DNAJC9, ACBD3, PACC1, EFTUD2, TRPV2, YPEL1, WDR44, SCN4B, PITPNA, AMIGO1, RAD51C, TOR1A, TRIM16, DGCR2, SLC46A1, PIANP, ZFP62, DNAJB1, PRKDC, GTPBP3, PDCL3, PLLP, STAU2, UST, ZNF638, ST6GALNAC5, C7, TMEM87B, ZNF497, ADAM23, GMEB2, AKTIP, NUDT2, CTNND1, RTP2, FKTN, NFYB, ENO3, PPIL1, KCNAB2, ARHGEF18, TMEM39A, ANKRD11, UXS1, CCDC136, EXOC2, RRBP1, ZDHHC7, THRB, TRAPPC2, CASD1, HOXA10, ASS1, TRAK1, HDGFL2, POU6F1, ICAM4, GAB2, EIF4EBP2, RPUSD4, IQCE, FZD6, ATOX1, GNA12, KCNA4, PSMB9, RPL32, NINL, STK24, USP5, TBC1D14, ABCC8, PDE9A, FASTKD5, PUS3, ACTR5, ARID1B, WDR25, DKKL1, ADD1, TNNC1, AZIN1, SDHC, MAP4K5, GIMAP7, STEAP3, CEP57, MKRN1, ZC3H10, AIPL1, DHX37, ATAD3B, SRGAP2, FARSB, HSF4, DBF4, PI4KB, PPP1CC, IFT25, SYDE1, OGFRL1, DNAJA3, PBRM1, FRMD6, ZNF829, AFF1, MYOF, DSTN, ANGPTL1, TP53BP2, FRZB, CELF1, RNF7, ZFAND4, YAP1, ELF1, KANK4, CSAD, THUMPD3, HNRNPLL, SCO2, MRPL14, NCR1, ZNF480, MINPP1, ANAPC10, H2BC11, SMIM8, ANXA4, MPPE1, FGF22, FAM178B, LSM14B, MYL6B, TGFBI, TYW2, RB1, INTS8, NOXA1, TENT4A, VDAC1, ADRB1, IRGC, SNX29, NT5DC3, CKAP5, ACTR6, VMA12, SEC11C, ZNF689, ZNF184, ASB6, ME2, PHACTR2, EPCAM, OGFOD2, PDCD2, PBLD, TRIP4, MX1, TPSD1, COPB1, ECT2, GMFB, SLC25A14, CSTF3, SMO, CASKIN2, YJU2B, TMEM263, COG5, PSMD13, HELQ, ALG2, CYB561, SERINC4, PRKG1, PTBP2, WARS2, TXNDC17, NUP85, STX10, ZNF609, MED4, ATOH8, TTC13, TTI1, SLC37A3, AMACR, GTF2H2, CD163, SCYL2, CDIN1, ALPK3, HRH3, RPS6KA2, TTC28, SH2B3, PKM, SLC35H1, SPA17, SERPINB8, IFT27, ENO1, ZNF554, LPAR5, DCAF11, MTERF4, RPRM, NEK9, TMCO4, TSGA13, PCNX2, RTP5, ZPR1, CCT5, TREM2, YIF1A, RFC1, SMYD2, COLEC11, PGAP4, FYCO1, LTO1, KCNG2, NPB, SIN3A, ELMOD3, NRP2, SLC12A7, DUS3L, ARPC2, UBAP2L, B3GALNT2, MIS12, FBXL12, POLR2G, BMAL1, IFI27L2, ACYP1, TTBK1, ISOC2, GNB3, CARMIL2, CROCC, NFAM1, VDAC3, TMC8, ARMCX6, KMT2B, PTPN11, ATP5IF1, PRKAB1, TRAP1, ZC3H6, MGAT1, ZNF672, F8A1, TK1, LBR, DLG2, ADAMTSL3, LDB1, GLTPD2, TRIM6, KNOP1, TXNRD3, IMPACT, AFG2B, FLNA, TTC31, SLC17A7, CDK20, MAP4, ALG8, UBR4, ACSL1, HS6ST2, TAF11L2, TSN, CCDC74A, ALG9, SLC37A2, NDOR1, OSCP1, LTBP3, DCUN1D2, MICAL1, TIGAR, POLE4, ANTKMT, HS3ST3B1, MPHOSPH6, MUC12, ANKS6, B4GALNT1, KRABD3, ATP10D, EDC3, RTRAF, ZSCAN9, OR2H2, AP5M1, CTDSPL2, TCEAL5, ST3GAL5, CLTB, H2BC13, CYB561D2, CINP, MTHFS, ITGA6, NBPF3, PICALM, PLAAT3, PPAN, ZBTB39, NR1I2, CUTA, DGUOK, CHST11, H2BC14, THTPA, KBTBD7, CHN2, MRPL30, NUP58, NOPCHAP1, LZTFL1, ANAPC2, PMEPA1, ATP6V1E1, PCMTD1, SEMA7A, N4BP2L1, STX2, SPOPL, TAF3, RTN4IP1, MRPL50, MTIF2, ZNF524, SLC4A11, KCNJ9, ABHD10, HEATR5A, MRPS21, SERINC2, RTF1, PPP6C, RALBP1, SLC2A6, LEFTY2, HEATR1, PHTF1, DDX52, AGPAT3, DRAM2, UFSP2, MAPK1, GMCL1, BRCC3, SLC35A5, ZKSCAN5, DGLUCY, CCDC92, BLOC1S4, MAPKAPK5, SASH1, ZNF397, ASPG, AMBRA1, PELI3, TRNAU1AP, SUPT3H, ARL13B, MTERF3, IL1R2, H4C2, TAPBPL, TMEM59, AKIRIN2, TRIM69, POFUT4, LRFN5, FXYD7, CHST8, ZNF211, UMPS, ZNF607, USP36, KDELR3, TBK1, UBE2Q2, HCLS1, TMEM52, XKR6, GABPB2, GATC, WASF3, SOX13, CSNK2A2, IP6K2, ACTN1, COPS5, CYFIP2, ASTE1, RAC1, RAC2, STPG3, PLSCR1, FBXW10, TMEM8B, CYP2C8, RPLP2, NKIRAS2, ATP23, HCK, CLEC2B, P3H4, ELP4, UBE2F, FZD8, PTBP3, SRR, ZSCAN5A, SIRT2, ADCY1, INPP5A, HEMK2, POLR2C, CENATAC, EGFR, VDAC2, GBE1, PCDH10, XTBD1, BCL2L12, SMARCE1, CEP295, COX5A, CTSO, LYPLA2, KAT8, TMEM209, TSC22D1, DROSHA, COX6A2, CNTN6, TAF15, CSF2RB, ZSCAN31, RMDN3, RRAS2, AHCY, TMEM185A, MBLAC1, GRIA3, FAM53B, SUMO2, LLGL1, APPL2, DFFA, SMARCC1, WDR89, LIMK2, KATNIP, ASCC3, LXN, CDK10, APOO, GGCT, JAM3, MAP4K4, SH3YL1, CCDC60, CACHD1, MIDEAS, ISCU, TBC1D5, RP2, TBC1D31, MOV10, GPKOW, HLA-DRB4, PARP14, ZNF692, CHMP2B, PIGK, ITPK1, AKR1C2, UNC5CL, MEF2B, ESR1, NUP107, ATP5PB, BRD10, EXD2, GFM2, CRNKL1, SP8, NPR1, STON2, ARHGAP23, ZNF302, SLC35B3, RELCH, CUL9, PRKD1, BAG5, COMMD5, C6orf15, SYNJ2, GIT2, ZNF174, SPRN, FAM216A, PPP2R3A, RBM33, COQ8B, RHOQ, SAE1, TTC4, GNPDA2, NPBWR1, SIGLEC9, SLC18A1, ANO6, ATPAF1, POLR2H, H2BC12L, ERICH1, RPL26L1, MCHR1, COLGALT2, CMSS1, H3C3, MRPL16, SOX9, VCPKMT, NENF, ACCS, FBXO34, TM9SF3, FZD3, SPIDR, SLC35B4, COBLL1, CAMK2N1, ZNF394, HOXD13, ALKBH1, E2F3, UTP18, GOLGA3, ENPEP, CAVIN1, WDR35, PLEKHM1, KLHL17, ZFYVE28, NCAM1, EIF2AK2, CCL13, ADAMTSL1, SGSM3, TMEM208, UTS2B, RINT1, MAP3K20, MITF, FHIP2B, BLVRB, MEF2A, LMAN1, UNC79, BRD1, UBXN7, ROCK1, SCAF8, THAP12, VPS25, ZC3H11A, NRARP, IL32, DMAC2, HSP90AB1, STX16, TMT1A, RNGTT, ACLY, CWC15, LETM1, UBE2A, SYNJ2BP, TMIGD2, MAP3K11, NPL, IWS1, C2orf76, CLDND2, TRUB1, SAR1B, RAB3A, MAP2K1, SDHAF4, SELENOH, TMEM80, ABHD16A, MPZL1, PPP2R5A, DCHS1, HMBOX1, CRTAP, FGFR1, GRTP1, SPATA13, CDH15, TRIM3, CARMIL1, DHX35, ARPIN, WNT3, RNF214, PPIA, PGGHG, HMX2, SLC35G2, PISD, LRATD1, SPTBN2, SERP1, PIGC, OSTC, PPP1R2B, ALDOB, MRPS31, RAD23B, ZNF706, GNG13, AIG1, SNRPC, TSPAN13, FHOD3, BRD3OS, CHRNB4, CNN2, MAVS, HP1BP3, SUMF1, MAGI3, SRSF10, RNFT2, KRTAP10-12, QNG1, SLC25A27, BAK1, DDX41, CCDC183, DMBX1, ACTBL2, COMTD1, CHMP5, SLC30A3, C1orf162, TRAIP, GRIPAP1, RSRC1, XPOT, LYPLAL1, POU3F4, PPP1R10, WEE1, EIF4E, PAXX, TNFRSF12A, ANAPC7, TOR3A, TARBP1, NIT2, GSX2, RNF103, CORO1B, TPGS2, PDS5B, MYO10, TNS1, OSBPL11, ODAM, SNX11, IFIT1, DNAH3, NOC4L, FGF19, SOD1, SBF2, TARS2, OFD1, LRRC28, HDAC8, EMD, TEX2, EBF4, RUBCN, WDR24, FAM50B, IREB2, SLC16A2, L3MBTL2, TNFRSF1A, PNMT, PIR, TBC1D1, GON4L, SPICE1, CIMAP3, TRMT44, MED13, ZNF436, LBH, PILRA, GDAP1L1, UBE2G2, TFF3, EMCN, POLG, NAGA, SNX21, PTPN7, NKAPD1, DTNA, SH3GLB2, STAT5B, PTPRM, WDR97, SEPTIN6, MMGT1, LEF1, PANX1, SYNGAP1, SUDS3, KRT38, METTL5, HSPA4, C16orf46, HMGCS1, FUCA2, PTPN2, CREB3L4, NEO1, PCDHB14, TTLL10, AASDH, APTX, USP40, POLR2B, PLEKHF1, GPR45, SERTAD2, EFNA3, CCT6B, ATP2A2, FGF8, ANKRD49, RAB28, RIN3, CASP7, BCLAF1, VWA5B2, SERPINA3, CDK11B, NEDD1, NXPH1, EDNRB, MEF2C, CLEC4G, THOC3, CCN4, RDH12, HRAS, MTOR, RPL39, DDX1, GNPAT, MRPL48, WWOX, GPBP1L1, GPATCH2, OXR1, DHX30, RUSC1, MAPKAPK2, TRAK2, LAIR1, CNOT10, NSMAF, SLC49A4, MUC4, ATPAF2, RCOR2, YWHAG, ZNF85, TDG, BTBD8, DMAC2L, KIF21A, OTUD6B, LONRF2, ZNF202, KDM4B, F8, GSX1, TRIM21, RBM10, YAE1, SOD2, TRIM24, GPT2, MPND, MAF1, TMX1, CEP20, FAM8A1, PEX10, RAB42, ENC1, C6orf47, ATP7A, RIT1, MTPAP, ASB13, SLC1A7, ARHGAP19, TTI2, CFAP70, INSIG2, THUMPD1, GPRASP1, MFSD1, FOXD1, IFIH1, NKX3-1, YJEFN3, MTMR12, SNX32, HOXC9, HMGN5, TALDO1, NARS1, ZFPL1, NPDC1, LRP6, S100A9, TTC32, COG4, WIPF2, LILRB2, RRAGA, TFCP2, UCK2, TECPR1, PLD3, DENND4A, KIF3A, SMARCAL1, BCAR3, RWDD2B, TSNAX, SLF2, FOXP3, OR1L8, NDNF, STAC, PIK3C2A, PPIL2, RPL31, GON7, RECK, CCNQ, GM2A, TMEM192, TXNDC9, PSME3IP1, NPHP3, TSPAN33, UQCRFS1, ANKRD27, HIPK4, LIMK1, PCDHGC5, GKAP1, KCNH2, ECM1, MYO5A, ALKBH4, RTN4RL1, PPM1E, XIAP, VPS8, MAX, RAX2, UBE2L6, FGL2, RIOX2, AIDA, VAMP4, SLC35A2, ZBTB40, BRD9, EPS15L1, SNRK, RHOBTB1, PIP5K1C, TNFSF13B, WDR74, HSPA4L, PI15, NMT1, POGZ, ZNF415, CMA1, ARL4A, LIX1L, NRG2, PDZD8, GOLGA7, RPA1, FAHD2B, PCED1B, USP1, ILF3, ATP13A2, DNASE1L1, SPACDR, CCDC121, CHD8, MAPKAP1, ITPRID2, GTF2E1, IBA57, HCFC1, WDR7, ENOPH1, ZBTB16, DNAJB12, ELAVL3, PAX9, DST, WDR3, C1QTNF4, NPFF, CCDC32, ATP8A1, IAH1, ALDH3B1, CRELD2, MRPL3, WNK1, C19orf33, CHRM1, DNAAF10, BLID, HDDC2, STOM, STK3, ARFIP1, HLA-DQA2, CHCHD2, NTN3, SNX1, ADGRL1, RASA1, ZNF782, RPP14, DUSP14, SEC23A, RFT1, MBD2, GLYCTK, ZNF189, KANK1, COPE, LRP5, NEB, CIRBP, COA6, VPS41, POM121, C8orf33, EDA, ITPA, PRSS3, KLHL24, KAT2B, CCDC184, IQCK, PUS1, PPIH, KIF13B, PRDM10, SPATA24, ZNF84, RARS1, CGGBP1, MAML1, LSM3, C3orf18, PSD3, RHOBTB3, BTN2A1, TEAD4, TXNDC15, FAM181B, ZDHHC4, THEMIS2, IMMP2L, ZBTB2, MAMLD1, NCOA5, PTRH1, PIEZO1, TLX3, LRRC41, TMEM150A, MOB1A, PIGM, ORMDL3, RAP1B, GID8, WDR20, GPR162, TRMT1L, PRR12, MARS2, CLEC7A, MUC5AC, RAP2A, PSMB3, DEUP1, SLC44A2, C20orf202, MYO9A, PITPNB, ALDH2, MRPS24, SURF2, NRSN2, TRIM37, CCDC142, RSU1, GFPT2, RPP25, SNUPN, RPP40, KREMEN1, INO80E, MLYCD, ZNF835, TBL3, NT5C3A, OGFOD1, ZNF565, DEAF1, DLGAP4, ABT1, ALKBH6, ZC3HC1, C15orf40, FBXO33, IFNL2, C2orf42, CHD1L, SV2A, SVBP, WDR31, TMEM130, HTR3B, HYDIN, RRP15, FAAH, MRPL53, RAB3IL1, CAPN12, AUTS2, TOP1, SLC27A1, NDUFA1, KIAA1191, TRMT11, ARL14EP, TCERG1, DGCR8, MFF, GTF3A, POLR3A, ACVR1, ZNRF2, RNF38, SPTLC1, FRMD3, ZNF232, STEEP1, RBFOX2, CEP83, DHX40, TSC22D3, LARS2, HYAL3, CAPRIN2, COL23A1, NSD1, ZNF225, DIO2, PVR, TOMM7, BHLHE22, KLHL36, EIF2A, SLC48A1, TINCR, UTS2, GPR157, SH3BP2, GRIN2C, MZT2B, GTF2E2, C19orf25, TMEM40, SKI, STRN3, TBL1X, COX18, PHF1, GPATCH1, ANKMY2, UPK2, ZFAND2A, SIGIRR, CIDEC, DPP10, WRAP73, OSBPL9, ISX, CBX7, GHDC, UBR1, MORC3, ITGA3, ZNF385A, KRTCAP2, PIGN, NOL3, MSRB3, UTP6, RFX5, CNEP1R1, RIOK2, GEMIN6, PRPF39, FAIM, EFEMP1, CRBN, PKP4, RETREG3, KATNA1, CTDSPL, ORC3, PAK5, SF3B2, EHD3, MGAT2, ARL6IP6, RCAN2, VPS13A, PHF11, CPTP, FAM204A, EIF6, NDFIP1, MFAP4, NOL12, DHRS7B, GAA, FTL, TMEM243, NFAT5, PCYT1A, MORF4L2, EIF2S2, TULP3, NFATC2IP, MED16, ZNF548, SIRPA, LTC4S, IMPA1, STAT1, EMG1, ZMYM3, MICU1, IL20RA, CALB1, ELF2, RIC3, SYNE1, GATD1, ABCD1, RGS1, KLK15, HAPLN4, EMC3, APIP, ZNF124, LCMT2, RPS6KB2, AGL, RFNG, ACP6, GDF15, RCBTB2, CNFN, LIN7B, FOXJ2, RPL37A, PRUNE1, NMRK1, SLC6A12, MFSD2B, GLIPR1, DMWD, EXOSC7, PIP4K2C, NPR2, NOL11, B3GALNT1, XPO5, RNF115, MAP4K1, SLC39A3, ANKRD31, EGFLAM, DENND5B, TRPM7, MID1IP1, ATP10A, ARFRP1, PLAGL2, ZNF222, GPRASP2, TSPOAP1, DNAJC24, TMTC4, ATP5MJ, UBA7, TMEM272, MTFMT, ADK, SGTA, CCDC88B, DRD2, MAPK9, SUCLA2, KLHL3, FAM3A, JMJD4, PRDX4, ZNF566, BAX, AGTPBP1, IFI35, BRIX1, WWC3, TRAF3IP2, H1-0, ISY1, DLG3, PDCD2L, DHRS3, SLC17A2, PPWD1, CEP126, ZNF280D, QTMAN, GRM3, KCTD6, CALML4, MCOLN2, KIAA1755, STAP2, AGO3, IFI27, CRABP2, CELF2, CPED1, GSR, ARHGAP12, UQCRH, NRM, H2AC25, PTDSS1, TRIM28, DIDO1, HTR4, ASNS, COMMD1, MMP15, ITGA5, SINHCAF, TMEM45A, NDUFA5, FASTKD3, VAMP1, HAUS4, ZNF787, MDC1, VEZT, OR2T11, TP53I11, CCP110, OSER1, RIC8B, RESF1, ZZZ3, KRTAP4-6, DNASE1L3, DDX46, TMEM51, PAK6, NLRC5, PRX, OR10H3, TMEM230, SMAD1, ZER1, DIRAS3, NUDT16L1, YY1AP1, SLC1A2, RMC1, ATM, SNX19, KMT5B, KIF24, EHD4, CCNDBP1, OXNAD1, LOXL2, NF2, TOR1B, ATP5PD, ATE1, WDR27, AIFM2, FLOT1, NDE1, MCUR1, DOCK1, ZNF200, RTP1, ZNF33B, TMEM63A, CAPN2, PRKCH, RLIM, RMND1, PSAT1, HAPSTR1, PPP3R1, NMI, DVL1, AGBL5, FAM219B, VPS54, NEFH, SSBP3, BTN2A2, AFF3, HCFC2, ACTR10, SLC9A6, KCTD17, NQO1, LYL1, GSTT1, B4GALT1, JAK1, ZNF658, MRPL2, RAB5B, CDK12, NUP35, CAMLG, PYROXD2, NME3, MDFI, AP3D1, CAMTA2, FAM222B, TANGO2, TRIM4, USP32, ROBO1, SPSB1, PTPRB, VEGFC, SBNO1, DHRS4, CIC, SH3PXD2A, CMTR1, SEMA4D, SRP14, STAT6, GLB1, SP3, CHST5, GALNT2

Column: 41598_2019_50988_MOESM11_ESM.xls-Supplementary_Table_10-Unnamed_1
Caption: associated to a specific biological process (Fig. 1E and Supplementary Fig. 1; Supplementary Tables 4–**10**)  Supplementary Table 10
Genes (822): GPBP1, SNRPD2, FARS2, BMS1, LPCAT3, TPM2, MYNN, DACT2, RNF187, TMT1A, BOC, MPPED2, ADAM17, MRPS35, MED30, CDC42EP4, TMEM158, WWTR1, ALG13, SHISA5, ALYREF, ARMC10, NUAK1, CUL7, DNAJC11, RPS10, PTGES3, DDA1, TMEM254, PIGX, RIF1, UBA5, FOXN3, MOCOS, ZNF813, GTF2F2, ERV3-1, CMTR2, CNPY2, APMAP, NELFB, IL10RB, BAG6, ZBTB7A, AFG3L2, YTHDC1, NAE1, SON, ATOSA, HADHA, USP51, TBCK, FERRY3, FEN1, SLC35A3, DCTN2, ACSF3, COL16A1, MORF4L1, OAZ2, DUT, SLC25A29, VPS16, DNAJB6, RALY, TMEM18, AKAP8L, ZFHX3, RPS15A, CCDC124, TTC38, ATOX1, MGP, RNF113A, MYOM2, GCA, SSBP2, RING1, MACROH2A1, CDC42, CX3CL1, NAP1L3, RIOK3, MRPL11, SLC25A6, SLC35E2B, ITPRIP, DET1, FOSL2, CDIPT, PLA2G1B, DESI1, TMUB2, KYAT3, GSDMD, PRKCI, LLPH, AGAP2, NDRG1, TXNDC15, DCPS, SECISBP2, SYPL2, TCN2, SLC25A26, MCM3AP, HDAC1, ARHGEF6, PTS, PRRC1, MGAT2, DPP10, PDLIM7, KDM5D, USP19, CDH11, NDUFB11, CCNB1IP1, DAPK3, MAGED1, VAMP3, C20orf204, MSRB2, RPRD2, PVRIG, GTF2IRD2, ARF4, SEC11A, SORT1, EVI2B, RNPS1, NAP1L1, NECTIN2, PRKRA, FNBP1L, GTF2F1, FDXR, LAMA2, RPL7A, DNER, CDC23, OGT, DDX20, CAPZB, ARHGAP10, THAP1, DAP, CTSF, SCYL1, PSMD7, THYN1, LTBP1, GADD45G, RALGAPA1, CRHBP, TFAM, CLN5, MARCHF7, TMEM168, ZNF827, SLC6A8, FSCN1, CCDC93, SORD, EVL, H2AC18, CDC50A, KRTCAP2, INPP1, GBF1, CEP295, RPGR, ZNF521, GKN1, H2AC6, DALRD3, KCNN2, TMEM106B, ME1, ABCD4, RABGEF1, MDFIC, MAP7D3, CNOT9, SLIT2, GBA1, MTM1, SUMO1, CCNL1, TCTA, RAMAC, ORC5, IFT43, BABAM1, COL1A1, B4GALT4, HOXC4, TIMP2, HSPBAP1, SRM, PHRF1, GSTA2, PIK3IP1, ZCRB1, MYL12B, HLA-DQA1, NAA25, NHEJ1, DUSP26, PPP1R2, GTF3C6, ARL5B, ZNF417, ABHD2, PRPF38A, KLHL29, TMEM164, KIDINS220, PID1, AZI2, TRMT2A, TUBB, PDK1, SURF1, MAP1B, KBTBD2, HAUS6, NDUFS1, AKIRIN1, OCRL, APOBEC3C, NOLC1, ZXDC, TCF4, PEA15, PIGQ, NR2C2AP, KRR1, CRELD1, ZNF836, MITD1, LASP1, MBNL2, TMEM176B, BRD3, NKTR, CAP1, CLTCL1, CYP11B1, ME3, HOXB1, ECD, ITGB1, WDFY4, TNKS2, SLC9A8, WDR47, CIZ1, DNAH10, NSUN4, OS9, USP16, STARD3NL, CCDC12, UBR3, PPP1CB, RUVBL1, AKR7A2, TRA2B, ELP1, ZNF184, ASPH, PPP1R12B, FAM171A2, GLUD1, ABCC3, PSMB10, RAVER1, VEGFB, USP7, ZBTB47, PCGF2, PEX14, PLAU, VPS8, FAM89A, BTN3A3, DAD1, SYVN1, KRTCAP3, TNRC18, PPM1K, SMCR8, SLC25A25, MYG1, CCDC174, NUP188, GAPDH, ZNF629, YIPF1, OCIAD1, KLHL13, DMAP1, NAT9, HSD17B7, EIF4B, GIMAP5, MT1X, AARS1, ATG14, MED4, ATXN3, ANP32B, HSD17B14, RPN1, ZNF592, FLYWCH2, SCFD2, SIK2, ZNF835, SLC25A39, RPS3, EIF2S1, TRIM56, SPNS1, SLC61A1, PRR18, IFIT3, KMT2C, COL4A4, VPS52, DHCR7, SLC39A13, LIMS3, TPT1, PAXBP1, MPG, PSMF1, ZNF688, RSF1, AHI1, ANXA4, TCEA1, THEM6, PHF2, RCC1, ZNF652, REPS1, KRT222, AACS, EEF2, ELP3, C9orf152, UXT, TAF1D, TEAD1, COPB2, CTSB, RWDD3, SRP19, AKT3, ERBB2, LMO4, USP25, ST13, FAAP100, MLLT11, GOLGA1, LGALS3BP, FIP1L1, E2F6, RENBP, N4BP2L2, CRIPTO, ADGRL3, RAB32, MINDY3, BDH2, CTBS, TMEM14B, OSGEP, ZNF559, KCNK1, XRN1, CIPC, DSE, SELENOW, DCAF10, ANAPC15, PHB1, IFT52, DOCK7, DNM1L, RPL29, POMGNT1, CHST14, ANXA2, CCT7, LMNB2, PGM2, NARF, MBD1, ENTREP1, GTPBP1, ACOT9, RPN2, CLEC3B, SERPINE1, H2AC25, LHFPL6, NHP2, RTN3, SPPL2A, MSS51, MRFAP1, NOL6, THAP4, PPP1R35, SHC1, SYNCRIP, PARVG, VSIR, ISOC2, FNDC5, RGCC, PARD3B, SLC39A14, CEP112, AGA, INO80C, SIPA1, GRPEL1, RBM47, KCTD10, RAB21, RNPC3, RTL10, INTS7, HINT1, BLMH, ABRACL, PELP1, CPTP, GATB, RNF24, OSBPL2, PARM1, DLL1, ZFP36L2, PCGF3, CTBP2, NME4, ATRNL1, PYROXD1, RPL10A, SRSF5, KAT7, SH3BGR, CKS1B, PSMC1, QKI, NSA2, RCN2, PLEKHA1, P3H2, H1-2, CFDP1, JAM2, TIMM13, VGLL4, STK33, CTSC, PPP1CC, TMEM106C, UBE2G2, ATP6V1D, TMED3, MARK1, HNRNPK, POMT1, MSI2, VPS13B, HERC3, DERL2, GTPBP6, ABHD10, RBX1, TPM3, UBE2J1, ZMIZ2, CCDC59, LMBR1, NFX1, TLR2, LONP2, SC5D, OGFOD3, LIMA1, YIPF6, COL6A2, PKN2, GTF2A1, KDSR, PLEC, KLHL42, USP34, ZSCAN32, MAPKAP1, PTGES2, MON2, BNIP3, SRFBP1, NISCH, ARHGAP21, PSMC4, BCL7B, NAA35, MMS19, EID1, NEMF, SLC25A13, ULK3, ELOF1, THEM4, LGALS8, TSPAN7, ZNF576, TMED4, STING1, AIRIM, SYNJ2BP, APRT, TGDS, COTL1, RPS18, ZNF573, AKAP1, TUT1, GPN2, SFSWAP, RRP7A, PTER, SPTSSA, ASB6, SRPK2, SNN, COMMD9, SDAD1, H2AX, TRIM8, UTP11, CWC27, NUTF2, DCTN3, QSOX1, ASAH1, ASAP1, SNAPC3, GGH, ALDH1B1, ANO8, SNX25, SMYD3, TMEM94, TOR1A, PKD1, FHL1, F11R, CDK9, TAPT1, ECHS1, POLR3H, MCFD2, PNKP, SCRN1, PTGDS, TARS1, LMOD1, ACOT7, SLC30A5, NFIC, TMEM108, TAL2, NR4A2, LYPLA2, YAF2, HSD17B4, KPNB1, ADHFE1, EEF1B2, ANKRD13C, IPO13, GNL2, SLC25A3, SDC1, RRAS2, ST3GAL5, FHIP1B, RPL23A, CS, ZNF292, HMGN1, EPS8, CHKA, FDFT1, PLPP5, MED10, SZRD1, PPP4C, RPLP0, KRT8, CHURC1, MAPK6, PGAM1, RBM18, LARP1, ARL6IP5, TAMM41, EEF1A1, F13B, PGM1, S100A6, MIEF1, MUC5AC, NBR1, ARAP3, DEPTOR, CORO1C, CIB1, ANKRD11, MFSD11, PXMP2, VRK3, GTF3C1, NUDT3, C8orf76, OGFR, MAP6, FRG1, PCED1B, FCER1G, SPPL3, DNAAF9, PAM, DCTPP1, RCC1L, ZFYVE19, EZR, MOSMO, YAP1, TBC1D22B, FUBP1, RIMS3, NME1, ZFYVE21, PMPCA, MRPL46, SRRM1, BTN3A1, MMP2, TMCO1, CAVIN3, ERI3, HIGD2A, RAB34, EIF3J, TOLLIP, KPNA4, STX7, ALKBH2, UBE4B, USP6NL, COA3, LPL, STX10, AGTR1, KPNA1, GLE1, SH3GLB1, CDK2AP1, TCEAL4, TOM1L2, HS2ST1, SLC33A1, JARID2, RDX, ADPGK, ADIPOR2, LTBR, ZNF471, MIF, RPL14, MRPS10, RBM7, P4HA2, HMGN3, AFF1, DNAJB14, HDAC4, PAN2, POGLUT1, MITF, MS4A4A, RPS9, HES1, YTHDF2, CAPN2, SHFL, HOXA7, RNF13, AVPR1B, HERPUD1, ZCCHC7, TMSB4X, ROPN1, CCDC82, GNA11, TMSB4Y, IRF1, ERG28, ATP6V1E1, TSEN2, UPF3A, INSL3, DDX50, ZNF593, TMX2, PTCHD3, ARIH2, MBOAT7, FOXJ1, MRPL18, FOXH1, IL11RA, H2BC11, ZZZ3, CYP1B1, ZMPSTE24, YIF1B, MCM6, ZMYM2, MRNIP, NR1H3, YPEL5, DYNLT1, PFN2, DUSP4, DACH1, APOL2, TRIM38, NFAT5, TMEM220, NECAP2, MRPS11, METTL23, DDAH1, RAD23B, AASS, ZNF587, EMP1, RPL12, RNMT, CTHRC1, MGLL, ABRAXAS2, ZEB2, CYCS, GLG1, RPLP1, PPP3CC, FYRD1, SSNA1, TMX4, LEO1, TMEM38B, NBPF10, SMIM7, NUP133, NUCKS1, NDUFA2, FAM91A1, LTAP1, FABP3, COX14, OARD1, RSRC1, RBM12, GTF2H1, PHLDB1, EIF4E, ELF2, SUSD6, ZNF146, FOXK2, UBE2L3, CTDNEP1, TNRC6C, EIF3C, CDC123, GRIN2C, ZNF324, IGIP, TPD52, GAK, MICB, PHKA2, AKT1S1, SEMA6A, POGK, TBX3, CNN3, PSME4, TRAPPC1, ZNF99, PIGV, CLK1, SHMT2, PPP2CA, C1R, GIPC1, CERS4, NECAB3
